Paper: PMC6683124
Gene lists read by software from the paper's tables and supplementary files (Rummagene). Names were converted to human gene symbols, whatever the organism studied; row order is not kept.

Column: 41419_2019_1823_MOESM1_ESM.docx-0-Gene
Caption: checking PCR products and melting curve analysis. Primer sequences are listed in Supplementary Table **S1**  Supplementary material
Genes (10): BICD1, HIF1A, LDHA, PDK1, S1PR1, S1PR2, S1PR3, S1PR4, S1PR5, SLC9A1
